Paper: PMC8789812
Gene lists read by software from the paper's tables and supplementary files (Rummagene). Names were converted to human gene symbols, whatever the organism studied; row order is not kept.

Column: 41598_2022_5227_MOESM2_ESM.xlsx-Table_S12-Unnamed_3
Caption: selected from the literature named “inflamma-miR”30,31. All details can be found in Supplementary Table **S2**  Supplementary Information 2
Genes (207): MOB4, TMED5, B3GALNT2, TNPO1, BCL2L11, CCT2, WNT7A, CHP1, LSM14A, COX10, PBX3, ERCC8, BTG2, SPATA2, HSPA13, ARID1A, LANCL3, TOR1AIP2, ANKRD12, TSC22D2, DCAF12L2, GOLGA7, EIF2S3, WRN, RPL7L1, TMTC3, ZNF207, EZH2, TSPAN6, SLC35F5, PTEN, CCNK, DCBLD2, RBM8A, FNDC3A, ARID1B, ZBTB20, TAOK1, TRIB1, EIF5A2, ELL2, RREB1, MFSD6, YOD1, GRIK3, DIPK1A, NPM1, STX16, ZBTB7A, RAC1, ARL5B, SMARCA5, CLIC4, LMNB2, ZFX, HNRNPU, MCM8, NAA30, TEX9, PURB, JCAD, FGG, RAP2C, SGPL1, TTN, NEURL1B, PGAM1, ATXN1L, PCCB, MORC3, ARAP2, EHD2, PLAG1, ZC3H11A, CMTM6, TAF13, NR2F2, SLC7A2, ACSL4, SKIC3, WNK1, WDCP, TUG1, TMEM192, ATXN1, ZNF827, DCUN1D1, USP25, PPP2R2A, ANKRD11, AGO4, PABPN1, NANOGNB, PLEKHA3, CHAC1, MKLN1, PHF3, JMY, LZIC, DENND5B, RAB39B, ZFP36L2, MSN, LCOR, ZEB2, SLC46A3, KPNA2, MLANA, CHORDC1, MBNL1, PTGS2, FKBP14, FZD6, PABIR2, ZNF749, H3C2, KCNQ5, CBLL2, TBX18, HSPE1-MOB4, DAB2, MAP3K8, APPBP2, IL20RB, AP1G1, DYNC2LI1, POU2F1, SEMA5A, SLC39A6, CERK, NFE2L2, HNRNPAB, FAM217B, SIX4, CFTR, ZNF350, PANK1, UBE2A, NACC1, TFAP4, PLS1, PPP6C, UBN2, FBXW7, NOTCH1, ZNF480, HNRNPF, CPS1, FGF2, NR3C1, AKIRIN1, MMS22L, OXR1, LIFR, ITSN2, MTOR, MCL1, MYO5A, DNAJC28, LEFTY1, HOXA10, BCL2L2-PABPN1, BZW1, MAML3, NUS1, CNEP1R1, GNG12, MLEC, IRS1, SFXN4, TGFB1, TGFBR3, APP, NLN, ATF7IP, INO80D, ETS1, BEX3, NT5C3A, LYSMD3, MET, SMAD4, SPAG1, TSPYL1, GPR50, CADM1, ZCCHC2, FGA, COASY, BICD2, RNF111, MAP3K4, PPIC, SAMD12, ZNF284, FGB, RORA, TMBIM6, STAMBP, MYCN, NDUFC2-KCTD14, DIDO1, ZNF800, PTP4A1, LRRC1, PEX5L, ZEB1
